Paper: PMC12230225
Source: Rummagene, which extracts columns of genes from supplementary tables. Genes are given as human symbols even where the study used another organism, and not in the table's order.

Column: svn-10-3-s001.pdf-2-Unnamed_2
Genes (22): ALDOA, BAIAP2, BLMH, CFL1, ENO1, FKBP1A, FLNA, GNAI2, LASP1, LGALS1, NEB, PFN1, PPIA, PSMC5, PYGM, SAA1, SFN, SKAP2, SNAP23, TMSB4X, TPI1, TPM3

Column: svn-10-3-s001.pdf-3-PECAM1
Genes (19): ACTB, ANG, ATP5F1A, BASP1, CALM1, EIF5A, GNB1, GNG11, GRB2, HLA-B, HSPB1, ILK, PTPRJ, RNASE1, SH3BGR, SLC9A3, TUBA1B, VCL, VDAC1
